Paper: PMC8771692
Gene lists read by software from the paper's tables and supplementary files (Rummagene). Names were converted to human gene symbols, whatever the organism studied; row order is not kept.

Column: ao1c04270.nxml--Unnamed_0
Caption: Bureau of Indian Standard (BIS) method and the modified sample holder are presented in **Table 1**  Coke Quality Parameters of Different Coke Samplescoke IDCK-1CK-2CK-3CK-4CK-5CK-6CK-7CK-8CK-9CK-10CK-11
Genes (8): KRT9, KRT8, KRT1, KRT5, KRT10, KRT4, KRT3, KRT7
